Paper: PMC9423686
Source: Rummagene, which extracts columns of genes from supplementary tables. Genes are given as human symbols even where the study used another organism, and not in the table's order.

Column: v1.xml-Table_1-9-Hour
Genes (10): AHR, CSF2, GAST, HGF, IL1B, IL6, PROK1, RELA, TLR2, TNF

Column: v1.xml-Table_1-3-Day
Genes (10): AHR, CCL2, GAST, IL17A, IL1B, NFYA, NFYB, NFYC, SREBF2, TNF

Column: v1.xml-Table_1-Unnamed_4
Genes (10): ATF4, BMP7, GAST, IL17A, IL1B, IL33, IRF9, NFKB1, OSM, TNF
